Source: Rummagene, which extracts columns of genes from supplementary tables. Genes are given as human symbols even where the study used another organism, and not in the table's order.

Genes (1253): ABAT, ABCA1, ABCA12, ABCA4, ABCB4, ABHD14A-ACY1, ABHD17C, ACKR1, ACP3, ACSBG2, ACSF2, ACTG2, ACY1, ACY3, ADAM28, ADAMDEC1, ADAMTS14, ADAMTS19, ADAMTS2, ADAP1, ADAP2, ADCY7, ADCY8, ADGRB1, ADGRE1, ADGRG3, ADGRV1, ADH1C, ADORA3, AEN, AFF2, AFM, AGAP2, AGMAT, AGXT, AGXT2, AHNAK2, AHSG, AIF1L, AIM2, AK4, ALB, ALDH1L2, ALDH6A1, ALDOB, ALOX15B, ALOX5, ALS2CL, AMN, AMZ1, ANGPTL2, ANK1, ANKRD18B, ANKRD2, ANKRD29, ANKS4B, ANLN, ANO2, ANO4, ANOS1, ANPEP, ANXA2, AOX1, AP1M2, AP1S2, APBB1IP, APOA1, APOBEC3B, APOBEC3C, APOBR, APOC1, APOC3, APOH, APOM, AQP1, AQP2, AQP3, AQP5, AQP6, AQP7, AREG, ARHGAP11A, ARHGAP9, ARL4C, ARL4D, ARX, ASB15, ASF1B, ASIC1, ASPDH, ASPHD1, ASPM, ASS1, ATP11A, ATP12A, ATP1A1, ATP1A3, ATP2B2, ATP6V0A4, ATP6V0D2, ATP6V1B1, ATP6V1C2, ATP6V1G3, AVPR2, AXDND1, AZGP1, B2M, B4GALNT3, BAIAP3, BBC3, BCAN, BCAT1, BCL11A, BCL2A1, BHLHE41, BIN2, BIRC7, BLK, BMPR1B, BPI, BSND, BTK, BTLA, C10orf105, C10orf71, C1QA, C1QB, C1QC, C1QTNF3, C1QTNF5, C1orf116, C1orf226, C2, C3, C3orf85, C4B, C4orf50, C5orf46, CA10, CA4, CA8, CA9, CACNA1I, CACNA2D3, CADM3, CALB1, CALCA, CALHM6, CAMK2A, CAMK2N2, CAMKK1, CAMSAP3, CAPN11, CAPS, CARD11, CARMIL2, CASP3, CASP5, CASR, CASZ1, CAV2, CBLC, CCDC178, CCDC88B, CCL18, CCL3, CCL4L2, CCNB1, CCND2, CCNE1, CCR2, CCR5, CCR7, CCRL2, CD14, CD163L1, CD1A, CD2, CD200R1, CD207, CD209, CD244, CD247, CD274, CD276, CD28, CD300A, CD300LB, CD300LF, CD3D, CD3E, CD4, CD48, CD5, CD52, CD53, CD5L, CD68, CD7, CD70, CD74, CD79B, CD80, CD86, CD8A, CD8B, CD96, CDC20, CDC25C, CDC6, CDCA2, CDCA5, CDCA7, CDCA8, CDH16, CDH23, CDH6, CDHR1, CDKN2A, CDKN2B, CDKN3, CEACAM1, CEACAM21, CEBPA, CELF2, CENPA, CENPF, CENPU, CFAP57, CFAP95, CGN, CGNL1, CHAD, CHDH, CHEK1, CHI3L2, CHIT1, CHRFAM7A, CHRNA4, CHRNA6, CHST11, CHSY3, CILP2, CIMAP1B, CIMIP2A, CISH, CKM, CKMT1B, CLCN5, CLCNKA, CLCNKB, CLDN10, CLDN19, CLEC12B, CLEC2B, CLGN, CLIC5, CLMN, CLNK, CLU, CMTM4, CNKSR1, COL11A1, COL1A1, COL1A2, COL23A1, COL26A1, COL4A6, COL5A1, COL8A1, COL8A2, COL9A2, CORO1A, COXFA4L3, CPA1, CPA4, CPA6, CPE, CPNE5, CPNE6, CPNE7, CREB5, CRHBP, CRIPTO, CRISP2, CRYAA, CRYM, CSF1, CSF1R, CSF2RB, CST7, CSTA, CTLA4, CTSS, CTSZ, CTXN3, CUBN, CWH43, CXCL10, CXCL13, CXorf65, CYFIP2, CYP27B1, CYP2B6, CYP4A11, CYP4A22, CYP4F12, CYP4F2, CYP4F3, CYP4X1, CYRIA, CYS1, CYTL1, DACH2, DACT2, DAO, DBF4, DBX2, DCHS2, DCLK1, DCXR, DDC, DDN, DEF6, DEGS1, DEPDC1, DEPP1, DHDH, DHRS9, DIO1, DIRAS1, DIRAS2, DIRAS3, DLX1, DLX2, DLX3, DLX4, DMRT2, DMRT3, DNASE1, DNASE2B, DNMT3L, DOCK2, DOK1, DOK2, DOK3, DPEP1, DPYSL4, DTHD1, DTL, DTX1, DUSP15, DUSP4, DUSP9, DYNLT5, E2F1, E2F7, E2F8, EBI3, EBNA1BP2, ECRG4, EDA2R, EDIL3, EEF1A2, EFHD1, EGF, EHD3, EHF, EIF4EBP1, ELF4, ELF5, ELFN2, EMB, EMCN, EMILIN2, EMX1, EN2, ENO2, ENOX1, ENPP6, EOMES, EPB41L4B, EPCAM, EPHA6, EPHX2, EPN3, EPS8L1, ERBB4, ERP27, ERVMER34-1, ERVV-1, ESPL1, ESPN, ESRP1, ESRP2, ESRRB, ESRRG, ETNK2, EVL, EXO1, EYA4, F11, FA2H, FAAH, FABP1, FABP5, FABP6, FAM107A, FAM169A, FAM222A, FAP, FASLG, FBLN2, FBN2, FBN3, FBP1, FBXO41, FCER1G, FCGR1A, FCGR2B, FCGR2C, FCGR3A, FCGR3B, FCMR, FDXR, FECH, FER1L6, FERMT1, FETUB, FGA, FGF1, FGF14, FGF9, FGFR3, FKBP10, FLRT1, FMNL1, FN1, FNDC1, FOLR1, FOLR2, FOLR3, FOXI1, FPR3, FRAS1, FREM1, FRMD7, FTCD, FUOM, FUT3, FUT6, FXYD4, FYB1, G6PC1, GABRA2, GABRQ, GAL3ST4, GALNT5, GAPDH, GAREM2, GAS2L3, GATA2, GATA3, GATA5, GBP2, GCNT1, GFI1, GGT6, GIPC2, GJA3, GLDC, GLIPR2, GLOD5, GLYATL1, GMIP, GNG7, GOLGA7B, GP2, GPA33, GPAT3, GPD1, GPNMB, GPR150, GPR176, GPR19, GPR34, GPR55, GPR84, GPRIN1, GPSM3, GPT, GPT2, GRAMD2A, GRAP2, GRID1, GRIK3, GRIK4, GRM1, GRM8, GSTA1, GSTM3, GZMA, GZMB, GZMH, GZMM, H2AC11, H2AC13, H2AC25, H2BC11, H3C10, H3C8, H4C9, HAPLN3, HASPIN, HAVCR1, HCST, HECW1, HELT, HEPACAM2, HES4, HHEX, HK2, HK3, HLA-DOB, HLA-F, HMGCS2, HMMR, HMOX1, HOXB6, HOXB8, HOXB9, HOXC13, HOXD1, HOXD10, HOXD4, HOXD8, HPCA, HPCAL4, HPD, HRH2, HS3ST2, HS6ST2, HSD11B2, HSD17B8, HSPA6, HSPB2, HSPB7, HTATIP2, HTR7, HTRA3, IFI16, IFI27L2, IFI30, IFNG, IFNGR2, IGDCC4, IGF2BP2, IGFBP1, IGSF3, IGSF9, IHH, IKBKE, IKZF1, IL10RA, IL16, IL17RB, IL17RE, IL1B, IL24, IL27, IL2RB, IL32, IL33R, IL34, IL4I1, IL6, IL7, IL9R, ILDR1, INHBB, INHBE, INPP5J, INSRR, INSYN2B, IQGAP3, IRF4, IRF8, ISG20, ITGA4, ITGAM, ITGAX, ITGB2, ITGBL1, ITIH1, ITLN1, ITPKA, IYD, JAK3, JAZF1, JPH4, KCNA3, KCNA4, KCND2, KCNH3, KCNH6, KCNJ1, KCNJ10, KCNJ4, KCNK10, KCNK13, KCNK5, KCNK9, KCNMA1, KCNN4, KCNQ3, KCNT2, KDF1, KHDRBS2, KHK, KIAA0930, KIF20A, KIF2C, KIF3C, KIF4A, KIFC1, KLF15, KLHL3, KLK6, KLK7, KLRC4, KLRC4-KLRK1, KNG1, KREMEN2, KRT7, KRT81, KRT86, L1CAM, LAMB4, LAMC1, LAPTM5, LARGE2, LBHD2, LCK, LCN12, LCP1, LCP2, LDHD, LDLRAD3, LGALS3, LGALS9, LHFPL2, LHX1, LHX2, LIF, LILRA4, LILRB1, LILRB2, LILRB4, LIME1, LINGO2, LINGO3, LIPH, LLGL2, LMNB1, LOC102723475, LOC102724652, LOC107983987, LPAR5, LRP1B, LRRC14B, LSP1, LY86, LY96, LYZ, LZTS3, MAB21L4, MAJIN, MAL, MAL2, MALRD1, MAN2B1, MAP1B, MARCHF10, MARCHF3, MARCKS, MARCO, MASP1, MCEMP1, MCHR1, MCM10, MCTP1, MCUB, MDK, MDM2, ME1, MECOM, MEDAG, MELK, MGARP, MICB, MIOX, MISP, MISP3, MKI67, MLC1, MLXIPL, MME, MMP11, MMP14, MMP16, MMP17, MMP9, MNDA, MNX1, MOGAT2, MPPED2, MRO, MS4A14, MS4A4A, MS4A6A, MS4A7, MSANTD3, MSANTD3-TMEFF1, MSC, MSR1, MSX1, MSX2, MT-CYB, MT1E, MT1F, MT1G, MT1H, MT1X, MTCL1, MTCL3, MTFR2, MTHFD1L, MTTP, MTURN, MUC15, MYBL2, MYBPC2, MYC, MYCN, MYH13, MYL3, MYO1G, MYO3B, MYZAP, NAALADL2, NCAM1, NCAPG, NCF2, NCF4, NCKAP1L, NDNF, NEIL3, NEK6, NELL1, NELL2, NETO2, NEU4, NHERF4, NHLRC4, NIBAN1, NIPAL1, NKAIN1, NKG7, NLGN1, NME8, NMU, NNMT, NOS1AP, NPB, NPC1, NPHS1, NPHS2, NPNT, NPTX2, NR1I3, NR3C2, NRG3, NRP2, NT5DC3, NTN4, NTNG1, NTNG2, NTRK1, NUF2, NUPR1, NUPR2, NXPH2, OCA2, OLFM4, OLFML2A, OLFML2B, ONECUT2, OPRL1, OR2T29, OSCAR, OSM, OTX1, OVCH2, OVOL1, OVOL2, OXGR1, P2RX5, P2RY13, P4HA3, P4HB, PACRG, PADI1, PADI2, PAK6, PALM, PAQR5, PARVG, PBK, PCARE, PCDH15, PCDHB2, PCK1, PDE1A, PDLIM3, PDZK1, PEG3, PERM1, PF4V1, PFKFB1, PFN3, PGBD5, PHF21B, PHLDA3, PIK3C2G, PIK3R5, PIK3R6, PIM2, PIPOX, PITX1, PKD2L1, PKMYT1, PLA1A, PLA2G3, PLA2G4F, PLA2R1, PLCB2, PLCB4, PLCH2, PLCL1, PLCZ1, PLD4, PLEK, PLEKHB1, PLEKHN1, PLEKHO2, PLG, PLIN5, PLK2, PLPPR1, PLTP, PLXNC1, PM20D1, PMP22, PNCK, PNMT, PNPLA1, PODXL, POU2F2, PPEF1, PPFIA4, PPP1R1B, PPP1R3B, PRAME, PRAP1, PRDM16, PRDX4, PRF1, PRKCB, PRODH2, PROM2, PROZ, PRR15, PRR15L, PRR35, PRR7, PRRG2, PRRX1, PRSS22, PRSS35, PRTN3, PSORS1C1, PTCRA, PTGDR, PTGER1, PTGER3, PTGFR, PTGFRN, PTH1R, PTP4A3, PTPRC, PTPRCAP, PTPRO, PTPRQ, PTTG1, PXDN, PXMP2, PYCARD, QPCT, RAB25, RAB27A, RAB33A, RAB42, RAB6B, RAB9B, RAC2, RANBP3L, RAP1GAP, RAPGEF3, RASA3, RASAL3, RASD2, RASL11B, RASSF2, RBBP8NL, RBM46, RBP5, REEP6, RELB, RELL1, RGS1, RGS18, RGS19, RGS20, RGS6, RHBDL2, RHBG, RHCG, RHEX, RIPPLY1, RNASE2, RNASE6, RNF145, RNF150, RNF152, RNF183, RNF43, ROR2, RPS2, RRAD, RTL4, RTN4R, RTN4RL1, RUBCNL, RUFY4, RUNX1, RUNX3, RYR1, S100A11, S100A8, S100A9, S100Z, SAA1, SAA2-SAA4, SACK1B, SACK1F, SACS, SAMSN1, SAP30, SASH3, SCARB1, SCD, SCG2, SCG5, SCGN, SCN1B, SCN7A, SCNN1A, SCNN1B, SCNN1G, SCO2, SEL1L3, SELENBP1, SELL, SELPLG, SEMA3A, SEMA3B, SEMA6C, SEMA6D, SEPTIN12, SERPINA4, SERPINA5, SEZ6L2, SFRP1, SFRP2, SFXN2, SGK2, SH2D5, SH3PXD2B, SHBG, SHISA3, SHMT2, SHOX2, SIGLEC1, SIGLEC12, SIGLEC14, SIGLEC5, SIGLEC7, SIM1, SIM2, SIRPA, SIRPB1, SIRPB2, SIRPG, SIRT4, SIT1, SLAMF1, SLAMF7, SLAMF8, SLC12A1, SLC12A3, SLC13A2, SLC13A3, SLC15A4, SLC16A11, SLC16A3, SLC16A5, SLC18A3, SLC1A3, SLC1A4, SLC22A12, SLC22A13, SLC22A6, SLC22A7, SLC22A8, SLC23A1, SLC23A3, SLC25A48, SLC26A4, SLC26A6, SLC26A7, SLC26A9, SLC29A2, SLC30A8, SLC34A1, SLC34A3, SLC35C1, SLC36A2, SLC38A3, SLC38A5, SLC39A14, SLC39A5, SLC41A2, SLC44A4, SLC4A1, SLC4A11, SLC4A9, SLC52A3, SLC5A11, SLC5A12, SLC5A2, SLC60A1, SLC6A19, SLC6A8, SLC7A1, SLC7A11, SLC7A13, SLC7A5, SLC7A8, SLC8A1, SLC9A3, SLC9A4, SLC9A9, SLC9B2, SLIT1, SLITRK5, SMIM10L2B, SMIM22, SMIM24, SMIM43, SMIM5, SMOX, SOCS3, SORCS1, SOST, SOSTDC1, SOX11, SP140, SPAG5, SPATA18, SPHK1, SPI1, SPON2, SPSB1, SPTBN2, SRCIN1, SRD5A2, SRGAP3, SRRM3, SSC4D, SSPN, SSTR1, ST6GALNAC3, ST8SIA4, STAMBPL1, STAT1, STEAP3, STEAP4, STK32A, STPG3, STRA6, SULF1, SUSD2, SUSD4, SVOPL, SYNE4, SYNM, SYT10, SYT7, SYTL3, TACR3, TAGAP, TAP1, TBC1D2, TBC1D24, TBX15, TBX18, TBX21, TBX3, TCF21, TCF24, TCHH, TDRD1, TENM2, TFAP2A, TFAP2B, TFCP2L1, TFPI2, TFR2, TGFBR3L, TGM5, THBS2, THEMIS, THEMIS2, THRB, TIFAB, TIMP1, TJP3, TKFC, TLL1, TLR6, TLR7, TM4SF19, TM4SF5, TM6SF1, TMC8, TMEM100, TMEM174, TMEM178A, TMEM213, TMEM233, TMEM273, TMEM45B, TMEM52, TMEM52B, TMEM54, TMEM61, TMEM72, TMEM82, TMIGD3, TMPRSS2, TMSB10, TNFAIP3, TNFAIP6, TNFRSF11A, TNFRSF18, TNFSF9, TNNI1, TNNI3K, TNNT2, TNS4, TOP2A, TOX2, TOX3, TP73, TPPP2, TPX2, TREH, TREM1, TREM2, TREML1, TRIB3, TRIM50, TRIM6, TRPA1, TRPC7, TRPM2, TRPM5, TRPM6, TSPAN8, TTC24, TTC36, TTC39A, TTK, TUBA1A, TUBAL3, TUBB3, TXLNB, TYMP, TYROBP, TYRP1, UBASH3A, UBE2C, UCN3, UMOD, UMODL1, UNC5A, UNCX, UPP2, USP2, USP44, VAT1L, VCAM1, VCAN, VDR, VGLL1, VIL1, VIM, VMP1, VNN2, VSIG4, VTCN1, VWA7, VWCE, VWF, WDR49, WNK3, WNK4, WNT10B, WNT7B, WNT9B, WT1, XCL2, XPNPEP2, YWHAH, ZAP70, ZBED2, ZCCHC12, ZFHX2, ZIC5, ZNF488, ZNF503, ZNF831, ZP1
Column: DataSheet1.xlsx-Supplementary_Table2-Unnamed_1
Caption: Click here for additional data file

Genes (743): ABAT, ABCA4, ACKR1, ACP3, ACSBG2, ACSF2, ACTG2, ACY3, ADAMDEC1, ADAMTS14, ADAMTS19, ADGRB1, ADGRE1, ADGRV1, ADH1C, AFF2, AFM, AGAP2, AGXT, AGXT2, AHNAK2, AHSG, AIM2, AK4, ALDH1L2, ALOX15B, ALOX5, ALS2CL, AMZ1, ANKRD18B, ANLN, ANPEP, AOX1, APBB1IP, APOBEC3B, APOBEC3C, APOBR, APOC1, APOM, AQP1, AQP2, AQP3, AQP5, AQP6, AREG, ARL4C, ARX, ASB15, ASF1B, ASIC1, ASPHD1, ASS1, ATP12A, ATP1A3, ATP6V0A4, ATP6V0D2, ATP6V1B1, ATP6V1C2, ATP6V1G3, AVPR2, AXDND1, AZGP1, B2M, B4GALNT3, BCL11A, BCL2A1, BIRC7, BLK, BMPR1B, BSND, BTK, C10orf71, C1QA, C1QB, C1QC, C1QTNF5, C1orf116, C1orf226, C2, C3, C3orf85, C4B, C4orf50, C5orf46, CA10, CA4, CA9, CACNA1I, CACNA2D3, CADM3, CALB1, CALCA, CALHM6, CAMK2A, CAMKK1, CAPN11, CARD11, CASP5, CASR, CASZ1, CAV2, CCL18, CCL3, CCL4L2, CCNB1, CCND2, CCR2, CCR5, CCRL2, CD14, CD1A, CD2, CD244, CD300A, CD300LF, CD3D, CD4, CD48, CD52, CD53, CD5L, CD68, CD7, CD70, CD74, CD86, CD8A, CD8B, CDC20, CDC25C, CDC6, CDCA2, CDCA5, CDCA7, CDCA8, CDH23, CDKN3, CEACAM21, CELF2, CENPU, CFAP57, CGNL1, CHAD, CHEK1, CHRFAM7A, CHRNA4, CHRNA6, CILP2, CISH, CKM, CKMT1B, CLCNKA, CLCNKB, CLDN19, CLMN, CLNK, CLU, CNKSR1, COL1A1, COL23A1, COL26A1, COL4A6, COL5A1, CPA1, CPA4, CPA6, CPE, CPNE5, CPNE6, CPNE7, CREB5, CRIPTO, CRISP2, CRYAA, CRYM, CST7, CSTA, CTSS, CTSZ, CXCL10, CXCL13, CYP2B6, CYP4A11, CYP4F2, CYTL1, DACH2, DACT2, DBX2, DCHS2, DDC, DDN, DEGS1, DEPP1, DHDH, DIO1, DIRAS1, DIRAS3, DLX1, DLX3, DLX4, DMRT2, DNASE1, DNASE2B, DNMT3L, DOK1, DOK2, DTL, DUSP15, DUSP9, E2F1, EBI3, EDIL3, EEF1A2, EGF, EHF, EIF4EBP1, ELF4, ELF5, ELFN2, EMCN, EMX1, ENO2, ENOX1, ENPP6, EOMES, EPB41L4B, EPHA6, EPN3, ERBB4, ERP27, ERVV-1, ESRP1, ESRRB, ESRRG, EXO1, EYA4, F11, FA2H, FABP1, FABP5, FABP6, FAM169A, FASLG, FBN2, FBN3, FCER1G, FCGR1A, FCGR3A, FCGR3B, FDXR, FECH, FER1L6, FETUB, FGA, FGF1, FGF14, FGF9, FGFR3, FLRT1, FNDC1, FOLR1, FOLR2, FOXI1, FPR3, FRAS1, FREM1, FRMD7, FUOM, FUT3, FXYD4, GABRA2, GABRQ, GAL3ST4, GALNT5, GAPDH, GATA2, GATA3, GATA5, GBP2, GCNT1, GGT6, GIPC2, GLDC, GLOD5, GLYATL1, GP2, GPD1, GPNMB, GPR150, GPR34, GPR84, GPSM3, GRAP2, GRID1, GRIK4, GRM1, GSTA1, GZMA, GZMB, GZMH, GZMM, H2AC11, H2AC13, H2AC25, H2BC11, H3C8, HCST, HECW1, HELT, HEPACAM2, HK2, HK3, HLA-DOB, HLA-F, HMGCS2, HMMR, HMOX1, HOXB6, HOXB8, HOXB9, HOXD10, HPCAL4, HRH2, HS3ST2, HS6ST2, HSD17B8, HSPB7, HTATIP2, IFI27L2, IFI30, IFNG, IGDCC4, IGF2BP2, IGFBP1, IGSF9, IHH, IL10RA, IL17RB, IL1B, IL24, IL2RB, IL32, IL33R, IL4I1, IL6, IL9R, INHBB, INHBE, INPP5J, INSRR, INSYN2B, ITGAM, ITGAX, ITGB2, ITIH1, ITPKA, KCNA3, KCNA4, KCND2, KCNH3, KCNH6, KCNJ1, KCNJ10, KCNJ4, KCNK10, KHDRBS2, KHK, KIF20A, KIF2C, KIF4A, KIFC1, KLHL3, KLK6, KLK7, KLRC4-KLRK1, KNG1, KRT7, L1CAM, LAMB4, LAPTM5, LBHD2, LCK, LCN12, LCP1, LDLRAD3, LGALS3, LGALS9, LHX1, LILRB4, LIME1, LINGO2, LINGO3, LIPH, LMNB1, LOC102723475, LOC102724652, LOC107983987, LRP1B, LSP1, LY86, LYZ, LZTS3, MAB21L4, MALRD1, MAP1B, MARCO, MASP1, MCEMP1, MCHR1, MCM10, MCUB, MDK, MECOM, MGARP, MMP11, MMP17, MMP9, MNDA, MPPED2, MS4A4A, MSR1, MT1E, MT1F, MT1X, MTCL3, MTFR2, MTURN, MUC15, MYBL2, MYC, MYH13, MYO1G, MYO3B, NAALADL2, NCAPG, NCF2, NCF4, NELL1, NETO2, NEU4, NIPAL1, NKAIN1, NKG7, NNMT, NOS1AP, NPB, NPHS1, NPHS2, NPTX2, NR1I3, NR3C2, NRG3, NT5DC3, NTNG1, NTNG2, NTRK1, NUF2, NUPR1, NXPH2, OCA2, OLFML2B, ONECUT2, OR2T29, OSM, OTX1, OVOL2, OXGR1, P2RY13, P4HB, PACRG, PADI1, PAK6, PBK, PCARE, PCDH15, PCDHB2, PDLIM3, PEG3, PERM1, PF4V1, PFN3, PHF21B, PHLDA3, PIK3C2G, PITX1, PKD2L1, PKMYT1, PLA2G3, PLA2G4F, PLA2R1, PLCL1, PLCZ1, PLD4, PLEK, PLEKHN1, PLG, PLIN5, PLK2, PLPPR1, PLTP, PM20D1, PNCK, PNMT, PNPLA1, PODXL, PPEF1, PPP1R1B, PRAME, PRAP1, PRDM16, PRDX4, PRF1, PRKCB, PROM2, PROZ, PRR35, PRSS22, PRTN3, PTGDR, PTGER1, PTH1R, PTPRCAP, PTPRQ, PTTG1, PXMP2, PYCARD, RAB25, RAB33A, RAC2, RANBP3L, RAP1GAP, RAPGEF3, RASD2, RASL11B, RASSF2, RBBP8NL, RBM46, RBP5, RELL1, RGS1, RGS18, RGS20, RGS6, RHBDL2, RHBG, RHCG, RHEX, RNASE2, RNASE6, RNF145, RNF150, RNF152, RNF183, RNF43, ROR2, RPS2, RRAD, RTN4R, RUFY4, RYR1, S100A11, S100A8, S100A9, SAA1, SAA2-SAA4, SACK1B, SACK1F, SACS, SAMSN1, SAP30, SASH3, SCD, SCG2, SCGN, SCN7A, SCNN1B, SCNN1G, SEL1L3, SELPLG, SEMA3A, SEMA6C, SEMA6D, SEPTIN12, SEZ6L2, SFRP1, SFXN2, SGK2, SH2D5, SH3PXD2B, SHBG, SHMT2, SIGLEC5, SIGLEC7, SIM1, SIM2, SIRPB1, SIRPG, SIT1, SLAMF7, SLAMF8, SLC12A1, SLC12A3, SLC13A2, SLC16A3, SLC16A5, SLC18A3, SLC1A3, SLC22A13, SLC22A6, SLC22A8, SLC26A4, SLC26A7, SLC26A9, SLC30A8, SLC34A1, SLC36A2, SLC38A3, SLC38A5, SLC39A14, SLC39A5, SLC41A2, SLC44A4, SLC4A1, SLC4A11, SLC4A9, SLC5A11, SLC5A12, SLC5A2, SLC60A1, SLC6A19, SLC7A11, SLC7A13, SLC7A8, SLC9A4, SLIT1, SLITRK5, SMIM22, SMIM24, SMIM43, SMIM5, SORCS1, SOST, SOX11, SPON2, SPTBN2, SRCIN1, SRGAP3, SSTR1, ST8SIA4, STEAP3, STRA6, SUSD4, SVOPL, SYNE4, SYT10, SYT7, SYTL3, TACR3, TAP1, TBX18, TBX3, TCF21, TCF24, TDRD1, TFAP2A, TFAP2B, TFCP2L1, TFR2, TGFBR3L, TGM5, THRB, TIMP1, TJP3, TKFC, TLL1, TM4SF19, TM4SF5, TM6SF1, TMEM174, TMEM213, TMEM45B, TMEM52, TMEM52B, TMEM54, TMEM61, TMEM82, TMIGD3, TMPRSS2, TMSB10, TNFAIP3, TNFAIP6, TNFRSF18, TNFSF9, TNNI1, TNNI3K, TNNT2, TNS4, TOP2A, TOX3, TP73, TPPP2, TPX2, TREM1, TREM2, TRIM50, TRPC7, TRPM5, TRPM6, TTC36, TTK, TUBA1A, TXLNB, TYMP, TYROBP, TYRP1, UBE2C, UMOD, UMODL1, UNCX, UPP2, USP44, VDR, VGLL1, VIL1, VIM, VNN2, VSIG4, VTCN1, VWA7, VWF, WDR49, WNK3, WNK4, WNT7B, WNT9B, WT1, XCL2, XPNPEP2, YWHAH, ZFHX2, ZNF488, ZNF831, ZP1
Column: DataSheet1.xlsx-Supplementary_Table4-Supplementary_Table4_The_overlapped_TIR-mRNAs_between_TR-mRNAs_and_IR-mRNAs_Log2FoldChange_0_means_up-regulated_in_the_immune-high_group
Caption: Click here for additional data file

Paper: PMC9289211
